Paper: PMC6518614
Source: Rummagene, which extracts columns of genes from supplementary tables. Genes are given as human symbols even where the study used another organism, and not in the table's order.

Column: 13041_2019_471_MOESM2_ESM.docx-0-hsa-miR-19b-3p
Caption: The top 50 predicted targets of hsa-miR-671-5p, hsa-miR-19b-3p, and hsa-miR-**2**  Table S2. Top 50 predicted target genes for each miRNA using miRmap. (DOCX 22 kb)
Genes (50): ABCC3, ACSL4, AFF1, ANKRD13C, ARHGEF26, ATXN1, BEND4, BMPR2, CAND1, CDS1, CEP350, CHIC1, CLOCK, CREB3L2, CYLD, DNAJC16, DSEL, ENPP5, EXOC5, FEM1C, FICD, GJA1, HBP1, KBTBD8, KCNA4, KLF7, LGALSL, LRP2, MDM4, PMEPA1, PRUNE2, RBBP8, RPS6KA5, SECISBP2L, SKIDA1, SLC30A7, STOX2, SYNM, SYT1, SYT6, TNRC6B, TRIM2, TRIM23, TSC1, ZBTB18, ZC3HAV1L, ZMYND11, ZNF217, ZNF677, ZNF831

Column: 13041_2019_471_MOESM2_ESM.docx-0-hsa-miR-24-3p
Caption: The top 50 predicted targets of hsa-miR-671-5p, hsa-miR-19b-3p, and hsa-miR-**2**  Table S2. Top 50 predicted target genes for each miRNA using miRmap. (DOCX 22 kb)
Genes (49): AP3S2, AVL9, BOK, C1orf21, CCDC93, CDC42EP3, CHST4, DNAJB2, DRAXIN, ENTPD1, FAM168B, FOXK1, FTO, GINS2, GNE, GRAMD1B, IBA57, IFFO2, ITSN1, JADE2, KCNJ5, KLHL3, LIMD1, LRPAP1, LRRC20, MLEC, MTCL2, MTHFR, NDST1, NFASC, NLN, ORAI2, PDXK, PGPEP1, PLXNA4, PPARGC1B, PRIMA1, RAB3B, RAB3IP, RRP8, SCAMP5, SH3PXD2A, SUSD2, TAOK1, TMEM154, TMEM178B, TMEM213, VPS53, ZBTB44

Column: 13041_2019_471_MOESM2_ESM.docx-0-hsa-miR-671-5p
Caption: The top 50 predicted targets of hsa-miR-671-5p, hsa-miR-19b-3p, and hsa-miR-**2**  Table S2. Top 50 predicted target genes for each miRNA using miRmap. (DOCX 22 kb)
Genes (49): ADRA2B, ANKH, BCL9L, C1orf21, CAMK1D, CCDC6, CFL2, CHRM3, CPNE2, CRAMP1, DCAF17, DLGAP2, DVL3, EHD3, EIF4EBP2, FGD6, GALNT10, GPR107, GREM2, HAPSTR1, ITSN1, KCNA6, KRT9, LIN9, LIX1L, MDM4, MR1, OTUB2, PACSIN1, PBX1, PI4K2A, PPM1L, PSMB2, PTPRT, SATB2, SLC1A2, SLC30A6, SLC6A11, SLC8A2, SLIT3, SMAD3, SPTB, SSR1, SYPL2, SYT2, SYT9, USP46, XCR1, XPR1
